Source: Rummagene, which extracts columns of genes from supplementary tables. Genes are given as human symbols even where the study used another organism, and not in the table's order.

Genes (59): ABRAXAS1, AFF1, AIFM1, ANPEP, ARRDC3, B3GALT4, B4GALT2, CELSR1, CMKLR1, CNEP1R1, CNOT8, CTBS, DHX15, DPEP2, DYSF, ECHS1, EDC4, EGFL6, EML3, EPN1, ERVK3-1, ETS2, FFAR4, GBP5, HOMER3, HSD17B10, JUN, KCNE3, KCNIP3, KRR1, MARCKS, MORF4L1, NAPEPLD, NOTCH4, OSM, PENK, PRPF8, PTGDR, RNMT, SEC24A, SERPINI1, SIRAL2, SLCO2A1, SMARCAL1, SNRPC, SPINK2, SPTAN1, SREK1IP1, SRGAP2, STX10, SYMPK, TMEM168, TPR, VGLL3, ZNF146, ZNF24, ZNF296, ZNF398, ZNF646
Column: Supplementary_Data2.pdf-469-LRRC4B

Genes (57): ABHD10, AFF4, ANAPC1, ARHGEF35, ARL6IP4, ATIC, C1R, CAMK4, CDR2L, COMMD9, DMXL2, DNASE2B, FAM229A, FASTK, GNE, GSTO1, HEG1, HNRNPH3, HS6ST1, JCHAIN, KDM5A, MED12, METTL3, MICU1, MON1B, NFATC1, ORAI2, PAPSS2, PARD6A, PCDHB16, PIK3R3, PNMA8A, PPP1CA, PRKAG1, PRKCH, RB1CC1, REEP2, SDHB, SLC25A13, SLC25A23, SLC25A29, SLC2A3, SLC30A6, SLC35A5, SQOR, SUGP2, SYDE2, TGFBI, TIMM10, TMEM80, TNIP3, USP24, VAMP2, YY1AP1, ZMAT1, ZNF471, ZNF574
Column: Supplementary_Data2.pdf-470-C11ORF49

Genes (56): ADAM10, APBB1IP, ATXN7, B4GAT1, BEX2, BMERB1, BTBD3, BTF3L4, CACNA2D1, CENPC, CFH, CHMP5, CRTAP, DDIT4, DIO1, DLL4, EMILIN1, ENDOD1, EXOSC2, FHOD1, IDH2, IFFO2, KDELR1, KPTN, MAPK1IP1L, MLST8, MLXIP, MMP24OS, MRC2, MTRR, MYRF, NADK2, NPAT, PCDHGB4, PDXP, PINX1, PRKCD, RBM39, RBPMS, RIPK4, RNF207, SFT2D3, SKI, SLC11A2, SLC1A4, SLC39A14, SMC4, SOCS6, SPPL3, STAC, TARBP1, TCF21, TIMM23, TMCC2, TMEM258, ZFP62
Column: Supplementary_Data2.pdf-471-PLEKHG1

Genes (60): AGPAT4, AIFM2, ALDH3B1, AQP7, ATP5F1A, BDNF, BYSL, CACNG4, CCNDBP1, CHRNB1, CINP, CMSS1, COMMD5, COQ10A, CYB5B, DGCR6, DMAC2, DMKN, DNAJC3, EEFSEC, FAM135A, FASTKD1, FBXL18, FBXO38, GMIP, HIGD1B, HTATSF1, IGSF10, JUP, LDHD, LIMD2, MAN2A1, MR1, NDUFS1, NPEPL1, PDGFC, PFDN2, POLD4, PRKDC, RPF2, SDC3, SELENOO, SF3A1, SLC12A6, SLU7, SNRPG, SNX11, SPIN4, STOML1, TMEM176A, TMEM209, TMEM245, TNFRSF11A, TSPAN12, TTLL12, TXNDC11, UNC50, YWHAQ, ZNF407, ZNF45
Column: Supplementary_Data2.pdf-472-APOBEC3G

Genes (58): ANO8, ARF4, ATL3, CCDC97, CDKL2, CHD6, CLCN3, CMSS1, CPSF4, DHX34, DIPK2B, DKC1, ETFB, FAAH, FCMR, FGD5, FRG1, FTH1, GGT1, HDDC3, INPP5B, LAPTM4B, LIG1, LY96, MAML3, MBD3, MGAT5, MSL3, NMD3, NPEPPS, PAN3, PFKL, PLN, PLXNA3, POU3F1, PPIG, PPP1R10, PRRC1, RARS2, RHOU, RMDN2, RSPO2, SETD1A, SLC25A17, SLC35C1, SLPI, SRP54, SUCLG1, TEN1, TIPE2, TMSB4X, TVP23B, UPF3A, UPRT, UQCRB, USO1, VDR, ZNF510
Column: Supplementary_Data2.pdf-473-MALL

Genes (58): ARHGAP32, ARMCX1, ARPC5, ASB2, BMP7, CASP9, CCDC198, CCDC61, CMPK2, CNOT7, COL6A1, CPAMD8, CRTC3, DGKD, EID2, ETV5, FAM3C, FKBP8, FZD7, GAL3ST1, HAVCR1, HELZ, HRH1, ICAM2, IL27RA, KAT7, KIAA1328, LCOR, LMF2, MACROH2A1, MBD3, NMT2, NRDC, OCIAD2, OLR1, P2RX7, PALLD, PCED1A, POMK, RNF40, RRAS2, SEMA4C, SLFN11, SPNS3, THRB, TMEM183A, TMPRSS6, TRIP6, TSKU, UFD1, VARS1, VPS36, WDR91, WDTC1, ZCWPW1, ZDHHC3, ZNF182, ZNF347
Column: Supplementary_Data2.pdf-474-L3MBTL2

Genes (59): ACTB, ADH1C, ANKRD10, ANKRD22, BTG2, CANX, CCL2, CFD, CIRBP, CNN1, CNOT4, CTSZ, DCXR, DIS3, DSG2, ENO2, GJA1, HAND1, IGSF1, IRAK1, KCTD7, KDM3A, KPNA3, LILRA5, LILRB2, MFAP4, MPLKIP, MTUS1, MYD88, NDUFS3, NPTN, PAQR7, PLEKHH2, PLEKHN1, PPM1J, PSME1, RAB18, RABGAP1, RHOU, RNF207, SETD7, SLC12A4, SLC39A6, SLFNL1, SMIM22, SNRNP25, SNUPN, SOX7, SP140L, SPCS1, SUMF1, TBX15, TEAD1, THNSL2, TP53BP2, TTC7B, UBB, ZFHX4, ZSWIM4
Column: Supplementary_Data2.pdf-475-AKAP11

Genes (60): ACTL6A, AKR1C3, ALG12, ATP6V1E1, CCN1, CLEC4C, DBN1, DCAF10, DDX18, DENND3, DHX29, DNASE1L3, EIF4EBP3, EXOSC9, FBXL7, FBXO9, FITM1, GALNT13, GNLY, GPR160, HPCAL1, IL18RAP, LRBA, MYO10, NDRG1, NFE2L3, NHSL1, NLRX1, NOTO, NOVA1, NT5DC1, NUP188, PARVB, PDE6B, PDLIM5, PEX19, PILRB, PLXNC1, POGZ, POLG2, PPP4R3A, RAB37, RAP1B, RBM47, RBM8A, ROBO4, SBNO1, STRN, SUSD6, TEAD3, TMEM139, TNK2, TRABD2B, TRIB2, TTLL6, UBA52, UBE2H, VCL, WASHC4, ZNF638
Column: Supplementary_Data2.pdf-476-GZMH

Genes (58): ADCY6, AHI1, ALDH3A1, AOC3, AP1S2, ARMCX3, ASB1, AZI2, C2, CEACAM4, CHRDL1, CNIH1, CTDNEP1, CTSF, D2HGDH, EFCAB11, ERCC6, FAM131A, FAM162A, FAM229B, FBXL7, GEM, HPS4, IRAK2, JAK2, JAM3, KATNA1, KXD1, LYVE1, MAPT, MDP1, MIDN, NAPG, NDUFA6, PARP3, PDE12, PIGP, PIK3IP1, PLPP1, PPP2R5D, PRKCH, PTAFR, RAD51D, RASSF1, SERGEF, SLC43A3, SLC9A9, SNX8, SOX9, STXBP5, SULT2B1, SYTL5, TLN2, TMSB4X, TPSD1, VASH1, VPS16, ZNF615
Column: Supplementary_Data2.pdf-477-MDM2

Genes (59): AADAC, AARD, ADPRHL1, AMPH, ARRDC2, ATOSA, BRD8, BSPRY, CASK, CCNH, CD3D, CD7, DENND1B, DSC2, DSTYK, ECH1, EHD4, EIF4H, ELOA, FNBP1, GPR137, HIRA, INTS14, ITGBL1, LDLR, LRMDA, MADD, MATR3, MBLAC2, MECR, MPP7, MYO1G, NAPRT, NARS2, NIPBL, NMB, P2RY1, PEBP4, PHETA2, POLR2K, PTTG1, RAB17, RAPGEF3, RETREG3, SLC11A1, SLC16A5, STIM2, SVIL, SYNC, TERF2IP, TIMCC, TMEM184B, TMX1, TTLL11, WNT11, YTHDF3, ZBTB7B, ZC3H12D, ZNF649
Column: Supplementary_Data2.pdf-478-GLO1

Genes (59): ADA, AGPAT2, ANKDD1A, ANKS6, ASNSD1, BDP1, CALCOCO1, CCL22, CD4, CERT1, CTBP1, CYTH3, DDHD2, DEPP1, DOK5, DTNB, EFEMP1, ERV3-1, GASK1A, GLCE, GPC5, GSK3B, HDAC10, HMGCR, HORMAD1, HYAL3, IGSF10, KDELR2, LINS1, LURAP1L, MGAT3, MIER3, NCKAP1, NCLN, NHS, PACS1, PCDH9, PDIK1L, PKD2, POLG2, POLR3E, PRAG1, PTGS1, RAB11FIP5, RAVER1, RELB, RNF216, RTL8A, SCNN1D, SIN3A, SMG5, TMED2, TMEM138, TP53RK, TRABD2A, TRAPPC4, TRPC1, VWA2, WDR89
Column: Supplementary_Data2.pdf-479-SDR16C5

Genes (60): ACMSD, ANAPC13, ATP5F1D, ATP5MJ, BMPR1A, CASZ1, CDCA7L, CDH26, CDK10, CENPB, CYRIB, DHPS, EBP, EDNRB, ELAPOR1, FAM184A, FBXW7, FGD4, FSTL3, GPR39, HIVEP3, IDH3A, ITIH2, KIF5B, LNX2, MAP4K1, MCM5, MED25, MTMR14, NPHP3, NRP2, NUDT21, OSBPL1A, PARP14, PGAP2, PIK3C2A, PIK3CB, PLCH1, PRDM5, PTCH2, QTMAN, REST, RRAS2, SCGB3A1, SCRN2, SEC13, SLK, SNRPB, STARD7, TELO2, THSD1, TMEM176A, TMEM250, ULK3, VHL, YAP1, ZFAND2A, ZNF227, ZNF541, ZSCAN30
Column: Supplementary_Data2.pdf-480-SLFN5

Genes (60): ADARB1, APP, BCL2A1, BOD1L1, CCNK, CCT5, CGN, CMTR2, COA6, COL17A1, CSNK1E, DEDD2, DEXI, EGFL7, ENTREP3, F10, FBP1, FOSL2, GFUS, GRK3, GSTZ1, HCFC1, HEATR3, HIF1AN, HOXA6, HPGD, IFT140, IL27RA, ITGAV, ITGB1BP1, JOSD1, LDB1, LGR4, LILRA2, MAP7, MARCKSL1, MARVELD1, MED29, METRN, MICA, MKNK2, MOSPD2, NOTCH2, NUDCD2, NUDT3, P2RY2, PRKACA, RNF13, SENP6, SLC46A3, SOX5, SPIN4, TAPT1, TDG, UBE2E2, UQCC2, WDR13, ZNF280D, ZNF620, ZNHIT2
Column: Supplementary_Data2.pdf-481-BCL2L13

Genes (60): ACP3, ADGRE3, ADHFE1, APPBP2, ARFGEF2, ARL17A, ASPA, ASXL1, BAHD1, BCAS1, BECN1, CCNG2, CNRIP1, DAZAP1, DNMBP, DYNC1I2, ELF1, FAXC, FBXL5, GID4, HIPK3, HNRNPAB, HOXD1, JDP2, KPNA1, LANCL3, LUZP2, MCEMP1, NDUFAF1, NELFB, PAN2, PANK3, PHB2, PIGM, PRICKLE4, PTCHD1, RAB23, RAB7B, RBMS1, RGS19, SBNO2, SEH1L, SLCO2B1, SNRPF, TBC1D12, TLCD4, TM7SF3, TM9SF3, TMC4, TMEM123, TMEM69, TNFRSF11A, TOP2B, TPD52, TRAPPC14, ZCCHC17, ZMYND15, ZNF274, ZNF516, ZNF587B
Column: Supplementary_Data2.pdf-482-GSK3B

Genes (59): ACBD5, AFG3L2, AP4M1, ARAP1, ARHGEF38, BPNT1, CCNY, CFAP36, CHDH, CIDEB, COX6A1, CSNK2A2, CYP4V2, DENND6B, EDEM1, EIF3D, EIF3L, EP400, FBRS, FHIP2B, GNG7, GPHRB, GPR4, GPRIN2, HEATR5B, HS2ST1, IER3, INAFM2, KCTD10, KLRK1, KRTCAP3, L3MBTL2, LCK, LONRF3, LRRC37A2, LSR, PCSK6, PDLIM5, PGM5, PHLPP2, PLCE1, PTEN, PYGB, RASSF4, SEC23B, SORL1, SPINT2, SPIRE1, SSBP1, SVBP, TBC1D22B, THRA, TMEM68, TUSC1, UBC, UBR3, YTHDC2, YWHAB, ZFYVE16
Column: Supplementary_Data2.pdf-483-SEMA4D

Genes (60): ABCA2, ABHD5, ACBD5, ARHGAP25, ATF5, ATP2B1, CLEC12A, CLEC2D, COX6A1, EPB41, EPC1, GRK6, GZMH, HDAC8, HMGXB4, IL6ST, LMCD1, MAZ, MDFIC, METRNL, MME, MNDA, MOB1B, MYDGF, NAALADL1, NEIL2, NFKB1, OSBPL9, PAQR6, PCNT, PDE4B, PDGFA, PIKFYVE, POU2AF1, POU5F2, PPOX, PPP2CB, PRELP, PRKAG1, RETREG1, RNF13, SEC62, SELENOM, SEPTIN11, SGSM3, SH3YL1, SHPRH, SLC39A8, SLC9A6, SOBP, SPEN, TRERF1, TTYH3, TXLNA, UPK3B, VAMP4, VPS50, VRK1, ZC3H6, ZNF124
Column: Supplementary_Data2.pdf-484-APEX1

Genes (60): AAMDC, ABCD2, ANXA1, ARMC5, BBIP1, CCN2, CLDN18, CUL7, CXXC4, DIAPH2, DNAJC21, DNAJC9, DOCK6, DOP1A, DTX3L, EGR3, EIF2S3B, ERICH1, ERMARD, ETV6, FAM133B, HIP1, HOXB8, ITPRIP, KIAA1217, LGALS4, LIF, LNPEP, LNX1, LPCAT3, LSM4, MAD1L1, MFSD1, NARS1, NSA2, OAS2, PAM, PDPR, PPP1R11, PPP4C, PPP6R1, PRRG1, RINL, RNF213, SATB2, SCART1, SDS, SGPP1, SH3BGRL, SLC7A5, SRA1, STOX2, TINF2, TMCO4, TMEM131, UBE2E1, UCHL5, VPS25, WDR46, ZNF792
Column: Supplementary_Data2.pdf-485-BAX

Genes (60): ADAM19, ADD1, ARID3B, CASKIN1, CCDC6, CDCP1, CHD9, CLIC5, CMTR1, CPNE3, CRIP2, CTSW, CZIB, DDX50, DPYSL3, EBLN2, ERCC6L2, HSPA14, IL34, LAMTOR3, LRPAP1, MALT1, MAN2A1, MAP1S, MMD, MMP2, MYD88, NDUFB11, NSFL1C, PDZD11, PLSCR4, PLXNA1, POLE4, POU2F1, PPP2R5A, PSMB5, RC3H1, RHNO1, RIC3, RNASEL, RRAGD, RUFY3, SART1, SERPING1, SFMBT2, SLC25A35, SMPD4, SPCS2, SPR, STAT5A, SYNJ2BP, TELO2, TNKS2, TRAK2, TRIM39, UBR1, UBXN10, UGGT2, UQCRQ, WWP2
Column: Supplementary_Data2.pdf-486-TYSND1

Genes (59): ADAM15, AHSA1, ALDH16A1, ALDH3A2, AMT, ANKRA2, ANXA5, APLNR, ASGR1, CDHR3, CDK14, DCLK1, DKK3, DNPH1, DPYD, EDEM3, ELMO3, ERLIN1, ERP44, FAS, FBXL15, GPR27, H3-3A, HEXA, HNF4G, IDH3A, LAT2, MANSC1, MIMS1, MX1, N4BP2L1, NOL10, PLA2G4C, PLEK, PLN, PRKD2, PRSS16, RAB3D, RCC1, SCPEP1, SCRN1, SLC2A3, SLC30A1, SLC35D1, SLC66A3, TAF1A, TALDO1, TAX1BP3, THEMIS2, TIMMDC1, TMEM254, TSN, TSPAN18, UBE2D4, USF2, VAMP5, WFS1, XPO4, ZC3H15
Column: Supplementary_Data2.pdf-487-ABCA13

Genes (58): ACVR2B, ADAR, ADORA2A, ANO4, ATP11C, B3GALT6, BAZ2A, BMPR2, C1QC, CAPN13, CEP57L1, CHML, DTX4, ENOPH1, EPG5, FBXO32, FRAS1, IDS, IPO4, LARGE1, LCK, LGR4, LPAR1, LSM11, MAST2, MRS2, MTHFD1, NSUN4, PLPPR4, PLXDC2, PNPLA6, PON3, PSMA5, PSMD2, PTGS2, PXDC1, QTMAN, RAB20, RAB7A, RABGGTB, RAMACL, RANBP9, RBM27, RFFL, RFWD3, RGS19, RNF8, SACK1H, SENP1, SEPTIN3, SLAMF6, SMARCC1, ST6GALNAC6, TMEM185B, TTC39B, UBE2L6, VAMP5, VILL
Column: Supplementary_Data2.pdf-488-ZNF445

Genes (59): AIMP2, ALDH1A1, ATL3, B3GAT1, C5AR2, CALCOCO1, CBLC, CD63, CEPT1, CHMP4C, COPB2, ELAC1, FAIM, GGT6, GOLGA7, GPR35, HBS1L, HDAC8, HERC5, HLA-DPA1, HOXD4, IDH3G, IL1B, LAMC1, MAN2C1, MTMR3, MYO1F, NAV2, NFATC2IP, NOA1, NUB1, PAFAH2, PCSK5, PRPSAP2, PRSS12, PYCR1, PYGO1, RASAL2, RHOBTB2, SEPHS2, SLC25A30, SLC25A44, SLC4A2, SMARCC2, SNAI3, SPAAR, SPON1, STAMBPL1, STT3B, TMEM9B, TPGS1, TRIM26, TRIM56, UBE3C, UBL3, ZNF100, ZNF329, ZNF576, ZNF768
Column: Supplementary_Data2.pdf-489-CLINT1

Genes (54): AMY2B, ARHGEF16, ARNT2, ATP5PB, ATP6V1G2, BLCAP, BLNK, BTBD7, C5AR1, CA4, CCDC47, CCDC93, CCL4, CD99L2, CHM, CHST14, DDAH1, DNAJC8, DNTTIP2, DSTN, EFR3A, ELMOD2, FBXW5, FOXO3, FRAS1, HACD1, HCLS1, HOXB3, IGFBP3, ITIH2, KCNC4, KLHL36, KLRK1, LARS1, LBR, LRRC36, MAPK14, MLLT1, MSH5, MT1F, NIPAL3, NIT1, PARD6B, PLAGL2, PLAUR, PTPRS, PWP1, SAMD9, SHB, SLC31A1, SPTBN4, SYNPO2, TRPC3, UPF3A
Column: Supplementary_Data2.pdf-490-ZBTB22

Genes (59): ABCA13, AIFM2, ALG9, ARL6IP6, ASB3, ATF3, ATPAF2, ATXN10, BAG6, BTG3, CDYL, COX19, CYB5A, DHPS, EPS8L1, ERFL, FAM120A, FANCC, FCRL6, FUCA2, HSD17B11, IL11RA, LRRC23, ME1, MED6, MGAT3, NBN, NRBF2, NRCAM, OSCAR, POLB, PTRHD1, RAB26, RBM15B, SARDH, SASH3, SCNM1, SDE2, SDK1, SH2D3C, SNX6, SPOP, SPPL3, SPRY1, SRGAP3, SRPK1, ST6GALNAC2, STX2, SYTL4, TAB1, TCEAL9, TEK, TMIE, TNS3, TSPAN11, TUBGCP2, WBP2, ZNF77, ZRANB1
Column: Supplementary_Data2.pdf-491-MAGT1

Genes (60): A4GALT, ACAP2, ACBD4, ACP1, ANP32B, ATP10A, CARNS1, CCDC85A, CCR7, CRYZL1, DCPH1, DCUN1D4, DEDD2, DNM1, DUS2, ERG, FAM162A, GATAD2A, GCAT, GCHFR, H3C1, HIC1, KATNB1, LANCL3, LAPTM5, LRP6, LY86, MLLT6, MMP28, MYADM, NQO1, OSBPL11, PARVB, PHPT1, PPP4R2, PSMB3, RAB14, RBM25, RFLNA, RILP, RPA1, RRAGB, SETD1B, SIDT1, SLC20A1, SLC22A3, SMDT1, SOX2, SRGAP3, STXBP6, TIMCC, TLR8, TNFAIP1, TRAF5, USP40, VAPB, WNT4, ZDHHC7, ZNF620, ZNF691
Column: Supplementary_Data2.pdf-492-EHBP1

Genes (59): ALG2, AP1M2, B3GLCT, BEND3, BLOC1S1, CAP1, CDHR3, COL21A1, COX17, CST1, DGCR6L, EMC3, FSCN1, FZD2, GOLPH3L, GPNMB, GTPBP10, HDGFL2, HLA-DOB, IFIT3, LRCH4, LRRC49, MDFIC, MFSD8, MINDY1, MKRN1, MUL1, MYH14, NCKAP5, OXCT1, PABIR1, PDGFD, PHF13, PISD, PRCC, PRKD1, PTGIS, PTK2B, SCGB3A2, SH3BP5L, SHPK, SLC25A24, SLC7A1, SPRYD7, SZT2, TAF12, TAMALIN, TAX1BP1, TCF4, TJP1, TMED3, TMEM167B, TMEM59, TRAPPC1, TRPM2, TZMP1, UBE2Q2, WWC2, XRN2
Column: Supplementary_Data2.pdf-493-APOOL

Genes (60): AASS, ACVRL1, ADPRS, AMOTL2, ATP6V1E1, BMP5, BTBD6, C2CD3, CCDC50, CEP20, CORO7, CYFIP1, DAZAP2, DCAF16, DCAF5, DECR1, FBH1, FBLIM1, FFAR4, FGF18, FICD, GJA1, GOLGA4, GPC4, GSAP, HDHD2, KLF8, LPIN3, MAPK1, MARK1, METAP1, MTERF4, NAV2, NDRG3, NDUFAF7, NHLRC2, PNRC2, PODXL2, PPCS, PPM1H, PRSS23, PSMB7, PSMG4, PTPN4, RB1, RNF125, SLAMF7, SLC9A2, SNAPC4, SNCG, SP1, SPATA6, TGIF2, TMED10, TMEM116, TMEM38B, TTC28, TUBA4A, UBE2B, VPS13A
Column: Supplementary_Data2.pdf-494-MPST

Genes (60): ABCG1, ADAT1, ATF2, BAG4, BATF2, BCAS3, BLVRB, BRD2, CHID1, CNOT4, CNTN6, COQ5, COX4I2, CRACDL, DHRS7B, DNAJC5B, ELMOD2, EMC7, GNG5, GPR174, KLF13, LAPTM5, LRRC25, LRRFIP2, MAN1C1, MAN2A2, MCM6, MEX3A, MFAP3L, MPI, MSRB2, MTF1, NFYC, NGDN, NHERF2, NMRK1, PATZ1, PLS1, RAD21, RNF146, RNF149, RNF6, RORB, SCUBE3, SIRAL2, SLC46A3, SLC66A2, SNX4, STK35, TBC1D4, TDRP, TNFSF15, TOE1, TRPC3, UGT2B15, USP35, VMA12, VXN, ZNF664, ZNF787
Column: Supplementary_Data2.pdf-495-VAMP7

Genes (60): ADGRE5, AKAP1, APOE, ATF6B, BAG6, BNIP3L, BTBD1, CALCRL, CIRBP, CNOT10, CNPY4, CPQ, CXCL8, CYBB, DUSP8, DYRK1B, ELP6, EXOSC9, FAM107B, FAM133B, HERC4, IL6, ITGA6, ITM2B, JUNB, LIPT1, LRRC20, LRRC61, MAFK, MAP3K21, MECP2, MICALL1, NDUFAF3, NIPA1, NPEPPS, P2RY14, PCNA, PER2, PGPEP1, PIAS2, PITPNM1, PPP1R3B, QSOX1, RANBP9, RASGEF1A, RPH3AL, SLC1A3, SNX5, SPTBN1, SPTLC1, STX12, SYPL2, TFIP11, TNKS2, TTLL3, TUBB6, VMA22, ZBTB1, ZNF136, ZNF44
Column: Supplementary_Data2.pdf-496-ACSL3

Genes (58): ACADM, ADAMTSL2, AGGF1, ANAPC16, ATF6, CADM1, CD300E, CERK, CFAP298, CLMN, CNN3, CNNM2, CYTH3, DCP1B, DLGAP4, DNAJA2, DUOX2, EMG1, EPHA3, EPS15, FBXO30, FBXW8, GABPB2, GDF5, GLRX3, GSKIP, GTF2I, HEBP2, KCNJ14, LRRC58, MAST4, MBD6, MSANTD4, NDST2, NME6, PDSS2, PFDN5, PODN, RNF24, SCARA5, SEC16A, SEC22B, SEMA4D, SH2B3, SLC22A23, SLC35G2, SWAP70, TBK1, TIMP1, TLR1, TNFSF15, TOP1MT, TP53BP1, TSPAN12, TTBK2, TUFM, UBE2D4, ZNF630
Column: Supplementary_Data2.pdf-497-TARSL2

Genes (57): AIMP1, ALKBH7, ALS2, ANKRD17, ANKRD65, CCDC71L, CDH3, CDS2, CNTROB, CRACR2B, DBNDD2, DNPEP, DPH2, FBXO9, FUZ, GADD45B, GAPVD1, GAS6, GLS, GYG1, HIRA, KIDINS220, KLC4, MAFK, MERTK, METTL13, MINPP1, NEDD4, NUDT5, NUP54, PCDHGA9, PCYT1A, PDIA6, PIP5KL1, PRPF38A, PSME3IP1, RNASE1, SF3B6, SIL1, TACC2, TANGO6, TEX2, TM2D3, TMEM9, TNPO2, TRIOBP, TRNP1, TTC19, UBE2K, UROD, UROS, VDR, VPS72, WFDC1, WNT5B, ZNF596, ZNF615
Column: Supplementary_Data2.pdf-498-CD99L2

Genes (58): ADAP2, AGTPBP1, APOBEC3F, ARHGAP24, ARMCX4, ATG13, ATP5ME, ATRN, B3GALNT2, CCDC126, CD1A, CD28, CDC42EP1, CFL2, COASY, DLG4, DTD1, EEFSEC, EIF2S3, ERG28, GADD45A, GARNL3, GLMP, GSR, HAND1, HFE, ID2, ITGA11, KMT2A, LNPK, LSM14B, MACROH2A2, MTERF4, NKD1, PAK1, PIDD1, PIK3R3, POLR2A, POP7, PRIMPOL, PSMA3, PTGR2, PUS7L, PWWP2B, RNF214, RORA, SELPLG, SIAE, SIDT2, ST6GALNAC1, STK32A, TAS2R60, TM2D2, TMEM14C, TNS2, UNKL, VPS37C, YTHDF3
Column: Supplementary_Data2.pdf-499-SLC4A8

Genes (60): ACOXL, ANGEL1, ARHGEF19, ARL6IP5, CA11, CAPN12, CBLC, CD1A, CERS4, CETN2, CHIA, CLASP2, COL4A5, COX7B, CYTH2, DAP, DENND2A, DHRSX, DNALI1, DPH2, DUS3L, DYNC2H1, EIF4E2, GIT2, GLYCTK, GRSF1, HSPB7, ISOC2, LRRC14, NCK2, ORC5, PCTP, PDCD6IP, PHF1, PLCD3, PLD6, PNMA8A, PPP4R3B, PSMG4, PYGO2, RAB35, RCC1L, ROBO2, RRM2B, SARDH, SCUBE3, SENP5, SETD1A, SHC1, SLC16A6, SRSF4, STIMATE, SULT2B1, SUMO3, TAGAP, TRIM34, TSPYL2, ULK1, UNC13D, ZNF548
Column: Supplementary_Data2.pdf-500-ELP3

Genes (59): ABI2, ABRAXAS2, ACOT1, ANXA11, APLNR, ARSB, ASTE1, ATP7A, AXIN2, B4GALT1, CLASP2, CLUH, CNOT6L, DAB2IP, DESI2, DOLK, EBF2, ECSIT, EXOSC7, FAM20C, FAM78A, GNAQ, GPRIN3, HNRNPU, HSD17B12, HYAL1, ICAM4, KHDC4, LRMDA, METTL14, MIA3, NEDD8, NTN4, NUDT3, OGFR, PDLIM3, PDLIM7, PEAK1, PIDD1, PLEKHA2, PRDM11, SFT2D1, SH3RF2, SLC11A1, SPTBN4, SUSD2, TFEB, TKT, TNK1, TRAF6, UBXN6, UQCR11, USP33, YIPF6, ZFP1, ZKSCAN5, ZMIZ1, ZNHIT3, ZSCAN16
Column: Supplementary_Data2.pdf-501-BEND5

Genes (60): ABCA8, ACAT1, ALAS1, ARRB1, ATP11B, BTN3A3, CCDC125, CD82, CDC42EP5, CFB, COG2, CRAT, DHDH, DIAPH2, DMPK, DOLK, DPM2, EIF2AK2, F2RL1, FNIP1, FYN, GCHFR, GFOD1, GNA14, H4C9, HERC2, LY9, MAOB, MATN3, MICU2, MIER3, NOTCH1, OR52H1, PHF1, PIGC, PLAAT4, PREX1, PTPA, REEP3, RGS16, RING1, SEMA4A, SIKE1, SLC48A1, SMAD2, SNX1, SPINK1, STK17A, STOML2, SUN1, TBC1D23, TICAM1, TOMM40L, TRMT61A, VAV2, VGLL4, VPS26A, VRK2, ZKSCAN4, ZNF135
Column: Supplementary_Data2.pdf-502-PRICKLE2

Genes (59): AGTR2, ANKRD12, ARHGAP10, ARSL, BAG2, BRD4, CAPN9, CASC3, CCDC91, CDK16, CDYL, CEP70, CMTM7, DIAPH1, DIPK2A, DOCK5, F8, GLRX3, GNS, GPAT4, GPATCH3, GPATCH4, HSPA4, ITGA11, ITGAV, JMJD1C, MAP4K4, MAPK10, MEAK7, METTL25B, MGAT4B, MIER1, MMRN2, NACAD, NLRP2, PABPC1L, PATL1, PELI2, PEX7, PLEKHM3, PON1, PPIC, RBP4, S1PR2, SEMA5A, SIKE1, SLC30A3, SLC9A6, SPTSSB, STX12, TET1, TEX264, THTPA, TLCD3A, TMEM205, USP27X, YIF1B, ZNF304, ZNF592
Column: Supplementary_Data2.pdf-503-MGST1

Genes (59): ABHD15, AKR1C1, ARMC6, BCL6, BTN3A3, CAMLG, CCNJL, CDK19, CLEC2D, CNOT7, COL12A1, CPLX1, CTNNA1, CUBN, DECR1, DEGS1, ENPP2, ERBB4, FAM174A, HNMT, HNRNPK, IER2, IFITM2, IGFBP2, IRAK1BP1, ITGB3, MAP6, MAPRE2, MGST1, MST1R, NAPSA, NDUFA8, NOP14, PIGN, PIKFYVE, PIP5K1A, PLA2G1B, PPIL4, PPP1R13L, PTPN6, PYCARD, RREB1, SCP2, SH3GLB1, SLC12A5, SLC25A16, SNRPA, SOX1, STK25, TIMM23, TMEM170B, TMEM268, TPPP3, TTC7A, URB2, ZCWPW1, ZNF140, ZNF385B, ZNF460
Column: Supplementary_Data2.pdf-504-TMEM263

Genes (60): ANGEL2, AS3MT, ASRGL1, CDH5, CHRNB1, CRKL, CYB5R1, DAPP1, DERL1, DPM3, EDC3, ELFN2, ENDOV, ETV5, FHL5, FOXF1, GDPD5, GREM2, HECTD1, HOXB2, HPS6, IAH1, IK, IL13RA1, IL2RG, IQGAP2, KITLG, KRT10, LDLR, LDOC1, LEO1, LSP1, MAN1A1, MORF4L2, MTHFR, MUC1, MYL9, PABIR1, PAIP2, PHKB, PHLDA1, PLA2G4F, PLCB3, PMPCB, POLR2I, R3HDM2, RALA, RBMS1, RELL1, SIK2, SMAD9, SMARCA4, TMEM140, TMEM204, WDR83OS, WNT7B, ZFPM1, ZNF217, ZNF444, ZNF671
Column: Supplementary_Data2.pdf-505-FAM149A

Genes (58): ABHD18, ACSF2, AGO4, AK9, ARHGEF16, ARL5B, ARNT, ATG2B, ATP6V1C2, CD2BP2, CHAMP1, CHD1, CLMP, DTX1, DUSP10, EVC2, FAM167B, FCRL1, FGR, GTF2B, IMPA2, KIF12, LAMB2, LAYN, LNP1, MOB3C, MOSPD3, MREG, NDUFV3, NISCH, NRXN3, NUP58, OASL, PAK1, PCDH18, PEG10, PIK3IP1, PIP5K1C, POLR1E, PPCDC, PQBP1, RERE, RNF2, RNF38, RPN1, RSPRY1, SESN3, SORBS3, SUPV3L1, TMEM143, TMEM267, TRPV2, TWF1, TWF2, VDAC3, WDR25, WDR36, YWHAE
Column: Supplementary_Data2.pdf-506-CCL19

Genes (55): AEBP1, ANGPTL4, AP2M1, ARHGAP30, ARID5A, ATP6V1C1, BAMBI, BGN, C4BPA, C5, C7, CDH5, COL4A1, COL4A2, CTSH, EEF2, EIF3F, ELN, FILIP1, FMNL3, FTL, GUCY1A2, IFITM1, IGFBP7, INMT, ITLN2, KCNJ15, LOX, LRP10, LTBP2, MGP, MPZ, MYCL, NHSL2, NKRF, PAFAH1B1, PFKFB3, PHC2, PKIG, PRELP, RCAN2, RTCA, SCAF8, SERPINE1, SFRP4, SLC8A1, SLCO3A1, SPATA13, THBS4, TRMT11, TSPAN31, UBA52, VWF, YLPM1, ZNF549
Column: Supplementary_Data2.pdf-507-HIST1H4H

Genes (58): ANGPTL2, ANPEP, AQP3, AQP5, ATOH8, CAVIN2, CD44, CHST1, COL15A1, CRISPLD2, CTSE, CYBRD1, CYP4B1, DEPP1, DPT, EEF1G, FAM174B, FMOD, GADD45B, GGT5, GPX3, HOPX, HSD17B11, HSD17B6, IGFBP6, ITGA9, ITGB6, KCNJ2, LAMB1, LMCD1, LUM, LY6H, MESP1, MYH10, NAPSA, NDNF, NID1, NOP53, NPC2, NR2F1, NUCB1, PODN, PPP1R14A, PREX2, PRG4, PRKG1, RAP1GAP, SELENOP, SERPINA1, SHANK3, SPARC, SSC5D, SUSD2, TBX2, TCF21, THBS1, TIMP1, TMSB4X
Column: Supplementary_Data2.pdf-508-FBLN5

Genes (60): ABHD17C, ADAMTS4, APLN, CAT, CAV1, CAVIN1, CCN2, CCND1, CCNI, CD151, CISH, CLDN5, COL14A1, COMMD6, CTSF, DBI, DOK4, DUOX1, EGFL7, ENG, ENPP2, ESAM, ETS2, FAM43A, GEM, GPRC5B, GPX4, HSPB6, HSPG2, ICAM1, ID4, INSR, INSYN1, JUNB, KIF26B, LAMA2, LHFPL6, MEGF6, MFAP4, NFIX, PDGFB, PDGFRA, PDZD2, PGF, PLA2G10, PLAAT3, RNASE1, SGCA, SHROOM4, SLC26A9, SLC47A1, SOCS3, SORBS1, SPNS2, SPRY1, TBX4, TLR2, TMEM238, TNFRSF19, TSPAN7
Column: Supplementary_Data2.pdf-509-TFPI

Genes (60): AFAP1L1, AGER, BHLHE40, CACNA2D2, CAV2, CD34, CD81, CD93, COL5A2, CPB2, CPXM2, CRLF1, CRYAB, CTDSPL, DAB2, DCN, DIPK2B, DKK3, EFEMP1, EHD2, ENTREP1, FRZB, GAS6, GDF15, GNAS, GPIHBP1, HEYL, HTRA1, IFITM2, IFITM3, ITGBL1, KLF15, LGALSL, LRRC32, LTBP1, MAMDC2, MYL9, NR1H2, NUDT9, OLFM2, PCSK5, PDGFRB, PMP22, POLB, PPDPF, PRND, PTGIR, PTPN13, RGCC, RGMA, RGS3, RHOBTB2, ROBO4, SELENOM, SLAIN1, SLIT2, TAGLN, THY1, TNXB, VEGFD
Column: Supplementary_Data2.pdf-510-AQP1

Genes (57): ACTA2, ADAMTS1, ADAMTS9, AKR1C1, ANOS1, APBB2, ARHGEF15, ASPN, BMP2, CALD1, CCL14, CD200, CLEC14A, COL5A1, COL8A1, CRIM1, DHCR24, DOCK4, DPP4, EMP1, ESM1, FBXL7, FGF7, FKBP10, FURIN, GATA6, HIGD1B, INHBB, KCNK1, LBH, MTRR, MTUS1, NBL1, NEDD9, NR2F2, OLFML2A, P3H2, PEG10, PID1, PLAC9, PTGIS, RGS5, SLC20A2, SLC2A3, SLC38A2, SLIT3, SOX7, SPARCL1, SPG21, SSH1, SSR2, SVEP1, TMEM37, TRAK2, UBTD1, UNC5B, WWTR1
Column: Supplementary_Data2.pdf-511-MGLL

Genes (60): ABCA8, ABLIM3, ACKR1, ADAMTS2, ADGRF5, ATP5F1D, BCAT2, CCL2, CCL21, CD55, CIB1, COL10A1, CYP39A1, DENND2A, DLC1, DPYSL2, EFCAB14, FAT4, FBLN1, FBXO25, FREM2, GRK5, HADHA, HAS3, HLA-DPB1, HMCN1, HSDL2, IGFBP2, IRX6, KCNJ8, KLB, LHX6, MCAM, MFAP2, MFSD2A, MMP2, MSLN, MXRA8, NCAM2, NHSL1, NINJ1, NNMT, PAPSS2, PDE4A, PDGFA, PFKFB2, PRKD1, PTPRG, RCAN1, RXRB, SCN4B, SLC41A1, SLC43A1, SPON1, SPRY4, SPSB1, TBX5, TMPRSS2, TNNC1, TNS2
Column: Supplementary_Data2.pdf-512-TCF7L1

Genes (57): ABHD2, ACVRL1, ADAMTSL2, ADGRA2, ADM, AKAP12, ARG2, ASRGL1, CCN5, CHSY1, COL4A3, CPM, CREB3L1, CYB5A, DEXI, ECM2, ECSCR, EMILIN1, F2R, FGFR1, GPC3, ITPRIP, KANK3, LOXL1, LTBP4, MOXD1, MYLK, NFIL3, NINJ2, NUPR1, PCDH12, PIGR, PLA2G12A, PLPPR2, PMEPA1, POLR2L, PXDN, RAPGEF5, RFTN1, RNASE4, SCN7A, SEMA4B, SEMA6B, SERPING1, SFTPD, SOCS5, SPACA6, SPINK1, SPTBN1, TINAGL1, TM4SF18, TMC7, TMEM213, TRIB2, UACA, VGLL3, ZNF460
Column: Supplementary_Data2.pdf-513-PALM2-AKAP2

Genes (60): ABLIM1, ACKR3, AP2S1, B3GNT7, BCL3, CA12, CDC50A, CDH11, CEBPD, CFD, CYB5R3, CYP27A1, DLL4, DOCK5, EIF4B, ETV1, FEZ1, FMO3, FRAS1, FRMD4B, GNG11, HDGFL3, HLF, HOXD4, HOXD9, IMPA2, IRX1, ITGB5, ITPR1, JAM3, LSM2, MARVELD1, MBOAT7, MCFD2, MFHAS1, MMRN2, MPRIP, MS4A15, MSRB3, MYL12B, NPR3, OLFML2B, PAMR1, PDLIM2, PEBP4, PGC, PLD3, PRKAA1, PTPRM, RASGRF1, RBPMS, SAT2, SELENBP1, SLC5A3, STK32A, TEX2, TMEM100, VEZF1, ZNF609, ZSWIM9
Column: Supplementary_Data2.pdf-514-PLXDC1

Genes (58): ABCC9, ADIRF, ANKH, ANTXR1, ARL4C, ASAP2, C2CD4A, CAMK2N1, CAPN13, CCDC85B, CDC27, CH25H, CLDN18, CLPP, COL16A1, CUL3, DACT3, DIPK1B, EFS, EPAS1, FBN3, FOSL2, GASK1B, GFRA1, GJA1, GPR160, GRPEL2, HGF, HOMER2, HS3ST2, INAFM1, LAMA4, LGMN, LRP1, MS4A6A, NAPA, NES, NREP, ORM2, PCBP2, PDE3A, PIM1, PIR, PTPN3, PTPRB, RAB11FIP3, RBP1, ROBO2, SHISA3, SLC16A10, SORBS2, TACC1, TFCP2L1, TMEM88, ZDHHC3, ZFP36L1, ZFP36L2, ZFYVE9
Column: Supplementary_Data2.pdf-515-ORM1

Genes (59): AASS, ARL8A, ATP1A1, BAZ1A, BCL6, BCL6B, CCDC80, CCN1, CD320, COBLL1, COL4A4, COLEC12, COPS2, COX7A1, COX7A2L, DUSP7, ELF1, ERG, FSCN1, FSTL1, FXYD1, GPD1L, HABP4, HACD4, HEPH, IGFBP4, ILK, IMPDH2, INHBA, ITGA1, ITGA5, KANK2, KIRREL1, KLF13, LAMP3, MAP4K5, MCOLN3, METRN, MMP23B, MT1E, NOTCH4, NRARP, PDE1A, PLVAP, PPP1R3C, PRSS12, RAB34, SERPINF1, SHROOM3, SLC39A14, STXBP1, SYDE1, THBS2, TMEM214, TMEM61, UNC45A, VEPH1, WNT7B, ZMAT5
Column: Supplementary_Data2.pdf-516-KIFC3

Genes (58): ADAMTS7, ANXA4, AOC3, APLP2, ATP6V0E1, AUTS2, CD302, CDKN1A, CEBPA, COL5A3, DCTN1, DEGS1, DTNB, EEF1B2, EGLN2, ELOA, EPN2, FGFR2, FTH1, HAS2, HGSNAT, HOXD1, IDH2, IL17RE, LIMCH1, MECOM, NDUFA3, NETO2, NPNT, NRG1, OAZ1, OGN, PDE8A, PHLDB2, PLA2G1B, PLPBP, POLR2C, PPP1R1B, RAPGEF3, REPS2, RHOJ, SAE1, SAMD14, SCN1B, SDC4, SFTA2, SFTPB, SLC25A27, SLC34A2, SMOC2, SPIRE1, THRB, TLE5, TMEM163, TMEM164, TMEM98, TMEM9B, TPM1
Column: Supplementary_Data2.pdf-517-CHRDL1

Genes (60): ABL1, ACADL, ACOXL, ADGRL2, ADH5, AGPAT2, AKAP13, ANK2, ATP5F1B, BMP3, CDH6, CHPT1, CHST2, COL4A5, CRTAC1, CRYL1, DNAJC4, EIF3L, ESYT3, FLRT3, FXYD5, GLS, IVD, JAK1, KLF10, KLF9, LAMC3, LAMP1, LRP5, LURAP1L, MAGEH1, MALL, MAP1LC3A, MBIP, MGST3, MRC2, MTMR3, PAPOLA, PDE2A, PEAR1, PHACTR1, PPP1R3B, RASL12, RP9, S1PR2, SCARA3, SEC11A, SERP1, SIK2, SIN3A, SLC22A17, SLC46A2, SNX1, SPON2, SPTLC3, TAMALIN, TBC1D2, TNS1, TSPAN13, VKORC1
Column: Supplementary_Data2.pdf-518-ACADSB

Genes (60): ABHD14A, ADAMTS12, B3GALT6, BCAR1, C1QTNF1, CALM3, CLEC2B, COX4I2, CTSL, CYGB, DBP, DOCK6, EEPD1, FERMT2, FRMD6, GDF10, GJA4, GLT8D2, GPC5, HPN, INPP5A, ITGA2, KLHDC3, LAPTM4B, LDB2, MCTP2, MEGF11, MLXIP, MMRN1, MSN, MYO1B, NPDC1, PEA15, PEAK1, PLCXD1, PLIN5, PPP2R1B, PPP2R5A, PXDC1, RABAC1, RFLNB, RIMKLA, RIN3, RUFY3, SCAI, SCARB2, SGCB, SLC1A1, SLC25A23, SLC25A36, SLC43A3, SLCO3A1, SNX25, SOD3, STEAP3, TIE1, TNFRSF11B, TSPAN2, WDR26, WSCD1
Column: Supplementary_Data2.pdf-519-SYNPO

Genes (59): ADAMTS8, ADCY4, AQP4, AS3MT, ATP2C1, C1R, CBR1, CCND3, CD24, CZIB, DCHS1, DHRS3, EDNRA, EHD4, EIF3H, EIF4G2, ELOVL5, GAMT, GAS7, GDPD5, HMOX2, HS6ST1, HSD17B14, IL1R1, ISOC2, ITGB1, KTN1, MACF1, MAP2K3, MTSS1, NR0B2, NT5C3B, OXA1L, PLEKHA4, PODXL, PPP1CC, PPP2R2A, PTK7, PTOV1, RCN2, RYBP, SERBP1, SETBP1, SHISA2, SLC24A3, SNAP23, SOBP, STAB1, SULF1, TCF4, TEAD1, TERF2IP, THAP7, TMEM41A, TMEM54, TOMM7, UBL5, VLDLR, XPR1
Column: Supplementary_Data2.pdf-520-EPHX1

Genes (31): ANXA5, ANXA6, ARHGEF12, C1QTNF7, CERS4, CFI, COL6A2, COL6A3, COX4I1, EMP2, FBXO2, GABBR1, HABP2, IER3, MSRA, NABP2, PARVA, PER1, PPP1R13L, PRICKLE1, PRRX1, SRM, ST6GALNAC4, ST7, SUMF2, TOM1, WBP1L, WDFY3, XPO7, ZDHHC21, ZDHHC9
Column: Supplementary_Data2.pdf-521-PFDN5

Paper: PMC12486367 (part 9 of 9)
